Paper: PMC6988111
Gene lists read by software from the paper's tables and supplementary files (Rummagene). Names were converted to human gene symbols, whatever the organism studied; row order is not kept.

Column: mmc4.xlsx-Supplementary_Table_4-SUPPLEMENTARY_TABLE_4_LIMMA_RESULTS_FOR_COMPLEX_STOICHIOMETRIES
Caption: See also Figure S4 and **Table S4**  Table S4. Stoichiometry Variations in Each Dataset for Each Complex, Related to Figure 5
Genes (1637): MCM6, AIMP2, TRA2B, AIMP1, DYNLL2, RAB8B, AP2B1, POLR2E, ZEB2, ATP6V0D1, RPL17, MYL12A, TAF5, STK26, PSMD5, DPF2, STX11, PIGU, MED24, COG5, RBL2, RPS27L, TUBB2A, KANSL2, PPP2R5E, SELENOS, PSMD12, RPS24, CBX3, DAXX, CDK2, RAD51B, BCAS2, TAF3, COPB2, CNOT1, TONSL, SAR1B, CPSF2, RPS13, CDC37, SNRNP70, DCP1A, CPSF7, RPL27A, AP3M1, PHAX, TLN1, MRPS11, NUDT21, GTF2I, DDX50, APC, MCM3, RPL10A, POU2F1, MOB2, SF3A1, DNAJC19, GAPDH, AK6, SAR1A, CKM, RPL3, COPB1, NOLC1, CAPG, MCM4, MAP2K2, DDX3X, RANBP9, GLG1, SMAD4, TOMM40, DARS1, DNAAF10, FUS, EXOC4, PPP3CB, SEC24D, XRN1, PHF2, CCDC12, SNRPC, MAX, RNF7, HNRNPAB, SNRPD2, CCT6A, RICTOR, CDC73, GPS2, CAPZA2, PPP2CA, MRPL12, TUBA1B, CYC1, EXOSC9, GTF2H2, CAB39, NCAPD2, TAF12, SEC24A, ATP6V0C, POLR1D, MRPS9, PDP1, RPS20, LAMA3, EIF1, PRKAR2A, SEC11A, SF1, NUP107, RPS17, HIRA, DLAT, LEO1, CD2BP2, PBRM1, NFKBIA, SKP1, NDUFAF1, CDK7, SEPTIN8, RPL29, ELP3, CLP1, PARP1, ITSN2, MRPL22, PCF11, SPCS3, MED19, UTRN, RABGAP1L, SDE2, PRKAR2B, GID4, MED1, TIMM50, DAP3, RPLP2, POLR2L, EED, YWHAH, WASF2, TADA2B, ITGB2, SEC24C, ALYREF, GANC, SMARCB1, TM9SF1, CASC3, TERF2, BAZ1B, DEK, COG6, AP2A1, NMI, CDYL, MAST4, SGK2, ZMYM3, DAD1, PRPF38A, CDC27, COPS5, PES1, SEC13, HSP90AB1, CNOT11, COPZ2, SF3B2, BMI1, PSMA4, PRKAG2, TBK1, RACK1, LRRC57, GTPBP4, PPIL2, PSMD10, PPP3R1, PRKDC, BLOC1S3, CCT3, PDXK, EIF6, PSMD14, ACTG1, SETD1A, FLNA, EVI5, UTP18, SUGT1, FOXK1, TBC1D4, LSM5, UTP15, MLLT1, PSIP1, NAT1, PMF1, NDUFB6, PSMD3, TJP1, STT3B, MCM2, GNB2, EXOC8, PSMB5, PPP6R1, DDX21, DICER1, CD2AP, ITGA2B, KLHDC3, COPS4, WIPF1, PWP2, VPS11, POLR3C, BOLA2, TRAPPC10, NUP62, ENY2, PPP1CB, BOP1, CDH1, ERCC3, NPM1, PALS1, MT-ATP8, AFF4, SAP30L, TUBA1C, DHTKD1, DPY30, MYH8, MRPS18C, OSGEP, COG1, PDE6D, CSNK2A2, ABI1, DLD, XIAP, RMND5A, PPP6C, POLR1B, TUBB, GTF2F1, GNAT3, CXXC1, MCMBP, NFRKB, PCID2, TLE4, SP3, AP1G2, RPL7A, TARDBP, CCNH, NOP10, EHD2, STIP1, MRPS14, THOC2, HSPB1, PSMD9, CDK9, TAF6, ARPC4, PIN1, YWHAB, SRP54, FAM50A, DDOST, PRMT1, MAGED1, HNRNPUL1, MDC1, ANKRD28, ATP5MC3, RARS1, CHMP7, RBP4, RPS7, GLE1, CDK5, ORC4, RRP7A, ISY1, TOMM40L, RECQL, NUP85, MEPCE, KARS1, PSMC4, POLR2A, DDX5, NABP2, MRPS6, GTF2B, CDK8, TUBAL3, CWC27, NFKB2, GPATCH1, SUPT16H, PPP1CC, HDAC2, MRPL16, PHF5A, RPS28, ATP5F1C, COPG1, MRPL15, H2AX, TADA1, BRK1, ATP5MG, VPS35, RPS16, TIMM17B, ACTR1B, YEATS4, CHD7, CAST, POLD1, RPL6, CCT7, HEATR1, KAT8, CSTF3, SNX2, PRPF4, SLC27A1, LMO4, RPL5, RPS15A, ACTR1A, EXOSC5, RPLP1, ATP6V1E1, RPL8, ASH2L, RUVBL2, SP1, EIF2S1, REV3L, RPL18A, DYNLL1, UPF2, TAF1, ATP5IF1, RPL32, H2AC16, EXOSC4, NCAPG, SF3B6, PPP6R2, RABEPK, CNOT12, SMC5, EIF3I, RPL14, EXOC5, COX5A, DCP2, CUL1, INTS8, FAU, WDR3, HSP90B1, CHD3, MALT1, RAF1, GP1BA, LSM6, TUSC3, PNN, DXO, USE1, MCRS1, RRAGC, MRPL28, TRAF2, IKBKE, DLST, STX18, AP1G1, VTI1B, RAD21, STRAP, STK25, SUPT7L, CCT2, EMD, MORF4L2, TERF2IP, TOP2A, TUBG1, EAF1, RPL31, NOL6, INTS10, NAA16, MSH2, CFL1, TOP1, TAF15, ATP6V0A2, NAT10, LAMC1, RPL4, KANSL3, ACTBL2, PPP2R2A, BRCA2, CALML4, AP2M1, TUBB6, MED16, PPP1CA, SETDB1, JAK1, UQCR10, MRPS17, CBX8, INIP, NXT1, VPS29, SAP130, UBL5, CDK11B, VAMP4, LLGL2, POLE4, UBQLN2, GTF2H3, CDK18, SOS2, TRIM28, SMN1, NAA10, RAD50, TGS1, KAT7, ARPC1A, CENPM, GSPT1, INTS7, INTS13, ORC3, SNX6, NUP98, MRPL11, RPL18, AP3S2, PDRG1, MED27, PPIG, EIF2B4, TUBB1, ARID1B, SF3B4, ANAPC5, KLHDC10, RPRD1B, ARPC1B, DDX6, FBXO30, RCOR1, MRPL34, ORC2, TAB3, INTS5, POLR1A, BCAR1, RFC5, TUBA4A, LARS1, RBM8A, RSL1D1, ELOB, VAMP2, CDC23, SFPQ, MRPS25, RALBP1, CDK17, CNOT2, ATP6V1A, VPS33A, UBE3A, MPV17, YWHAZ, XRCC1, DPF3, WDR77, LCP2, JADE3, MORF4L1, ST13, RAN, JUP, PPP2R1A, ERH, TARBP2, CAB39L, NOSIP, RFC2, ILF2, RPL21, SRA1, RPL26, LLGL1, CAPZA1, MRPL45, PSMD8, SMARCA4, DTNBP1, TP53RK, CEP350, ARF5, MCM7, DKC1, BSG, MRPL23, PAK1, MGA, SMARCAL1, STK3, TLE1, DAG1, SNAP23, EXOC7, UTP4, INTS3, RPL35, BRMS1, UQCRB, ZFYVE21, PSMD13, ILF3, G3BP1, CBX4, MCM3AP, CSTF2, CETN2, RPS27A, RFC1, MOV10, GTF2E1, XRN2, SH3KBP1, BABAM2, GNAI3, EIF4A2, THOC7, ATP5PB, MT-ATP6, PSD3, NDC80, GRB2, BTAF1, TGFBI, CTBP2, MOB3C, MECP2, COX4I1, COPS7B, APH1A, GNL3L, MOB3B, NAA38, NUCLEOLIN, PPIL3, ATP5F1E, KAT2B, DNAH9, AP3S1, MT-CO2, COPS2, PLRG1, ACTR3, EEF1A1, CDC42BPA, PTBP1, IPO4, ATP6V1D, CSNK2A1, COG8, SUPT5H, ERLEC1, TAB2, PSMA1, CHAF1B, STAP1, UBE2V1, SMARCA2, MAPK1, NUP35, PPIH, KMT2B, ATP6V1F, PDS5A, RPL37A, MRPS10, RBPJ, WAPL, ARMC8, LSM2, PAN2, SMARCD1, GEMIN4, TIMM44, PRPF3, EIF3C, RBM25, STK38, EIF2S2, MRPL10, HNRNPR, HNRNPDL, API5, MED14, PPP2R5B, CUL4A, ATP6V1B2, GTF2H4, IKBKB, NACA, MRGBP, CAPZB, MRPS28, SF3B1, RPL26L1, LAGE3, DNAH8, CIT, HSPA4, RRAGA, RBP1, MED17, EIF3A, HNRNPF, ELOA, COX6B1, XPO1, GTF3C5, POLR1G, PSMC3, MRPL54, PSMB1, ATP6V1C1, WDR82, NUF2, SYF2, STX2, CPSF3, RPS25, DYNC2H1, TAF6L, HEXIM1, SMARCC1, MRPL17, INTS9, PFN1, MAEA, VAMP8, PRP4K, WDR36, ATRX, MRPL2, M6PR, EIF4G2, RAB8A, MRPL49, DNAJC15, NCAPH, PSMB10, CNOT8, INTS11, CTNNBL1, TBL1XR1, DYNC1H1, INTS12, NCOR1, RPL38, VPS26A, PSMC6, SUPT6H, COX6A1, MRPL1, SNRPD1, PRKACA, ACIN1, DNMT1, GID8, CENPL, TRAM1, RPRD2, SIN3A, TOMM70, PFDN2, TRAPPC8, NUP43, PI4KA, CAPRIN1, NUP210, WBP11, PRKX, MAGT1, RPL23A, RREB1, ARFGAP1, THOC6, NUP205, GAA, CUL5, DHX35, KDM1A, TMEM258, SSB, PDHX, SEC31A, LAMB1, RPA2, U2AF2, NXF1, PDIA3, NDUFS3, MRPL32, COPA, USP14, DNAJA2, PXN, EXOSC7, BCCIP, CCAR1, WBP4, YAF2, CPB1, GTF2H1, SF3A3, FBXL20, GTF3C4, PDP2, NSMCE1, BBX, MAP3K3, SRCAP, SMAD3, CHRAC1, RPL19, PTPRB, EEF1D, MRPS21, FKBP5, UBN1, PIGS, NUP50, CCNT1, VPS41, COPZ1, MRPS5, RPS19, MAP2K1, SIKE1, TAF7, GANAB, SMARCA5, PSEN1, NUP160, PMS2, POLR2G, CDK1, NDUFA9, MT-ND1, DDX39A, RPS12, ELP4, NUP93, MED10, TRAPPC6B, IKBKG, BRPF3, HNRNPU, BCKDK, DDX41, RPP30, ACSL3, PIGT, GNAI2, ELOC, PSMA8, SMARCE1, RPS2, NSMCE3, PFDN5, BLOC1S1, AUH, RPS3A, SEC16A, CHUK, MAP3K5, PSMD2, INO80, KPNB1, DRAP1, ELP2, INTS4, CTDP1, ANAPC2, HDAC3, SETD1B, HNRNPK, BLOC1S5, TBL1X, ATF7IP, AZI2, SIN3B, EIF2B2, WDR83, CREBBP, ANAPC1, GNL3, MED30, E2F4, SYK, RNPS1, MED23, IQGAP1, YPEL5, HLTF, BCKDHA, DNAJA1, VPS72, FANCD2, MED13, PAF1, TUBB3, MARK2, DDX39B, RRAGB, DOT1L, PRKAA1, AP2A2, ESR1, TPRKB, EXOC3, MED25, AAAS, COPS6, SF3B5, RBM5, PPP2R5C, PAM16, PIGQ, IK, TUBB2B, EXOC2, MED6, SNRPE, ZMYM2, ARPC5L, SLC27A4, RPS9, MMS22L, EIF3L, CHMP4B, TAF11, ITGA6, TIMM17A, RPL3L, NOS3, NELFCD, NUP54, ARFGAP3, MTOR, HTATSF1, RPL34, ATP5F1D, TSEN54, CDKN1B, INTS2, PDS5B, SUMO1, MOB1A, TUBB4A, MED15, CCT8, POLD2, NUP214, RBBP4, SEPTIN11, CHMP6, TBC1D24, DAZAP1, PRKACB, TADA3, CTNNB1, THOC3, GEMIN5, CETN3, ATP6V1G1, MRPS2, ATP5PO, VPS39, RPL24, RAB10, ROCK1, NUMB, LSM8, COPG2, CNOT3, EIF4E, KIF11, PCNA, ELL, POLR3B, STON1, HNRNPA3, VCP, VPS16, DDX10, DERL1, MRPL41, CABIN1, ZMAT2, TUBB4B, RO60, POLD4, FAH, AHR, INCENP, ARF4, MYO1E, SRRM2, LAMB2, TMED9, WDFY2, MED29, TAF10, DCAF10, MED21, HSPA8, GNAO1, CDC5L, SMC6, UCHL5, HCFC1, RPL22, PPP2R5D, PPP2R5A, PRPF8, PSMB6, MRPL46, SART3, KMT2D, NDC1, ECPAS, AGO2, ACTA2, POLR3D, RPL7L1, RPL35A, CLU, DMAP1, SRP14, RFC4, NCSTN, HDGFL3, GATAD2A, POLR2H, INTS1, NDUFS7, MBD2, POLR1F, MLH1, RPN1, ZRANB3, RPS26, MYH9, HGS, ATP6V0A1, HMGB2, UBE2R2, PRPF31, MSH6, MT-CO1, COP1, ARCN1, SMC2, HNRNPM, PAAF1, WDR59, XRCC6, REPS2, HMGB1, PSMA3, CD9, STK4, MT-CYB, FIP1L1, TUBA8, MYBBP1A, EP400, SEPTIN9, VCL, GTF2IRD1, MRPL38, PABPC1, CYFIP1, NUP37, RFC3, TPR, CALM2, HSPA9, GTF3C3, URI1, ACTN1, BTF3, CCT6B, MEAF6, EEF1A2, GTF2H5, CHMP2A, MED8, EEF1G, MRPL47, TRAPPC5, H4C16, AQR, NOB1, MRPL53, EIF2B5, EHMT2, MPHOSPH6, TRAPPC3, TBC1D1, TMED7, POLE, LDB1, ATM, SMG1, NASP, POLB, HPS3, NOTCH1, PIK3R1, NFKB1, ZRANB2, UQCRQ, CPB2, LAMA5, RPL30, INPP5K, TLE3, RPL37, PRMT5, DHX15, HAT1, DCTN2, MRPL27, ASF1A, SRRM1, CWC22, XRCC5, TOMM7, ACTR5, HDAC6, MED11, RPL23, RBM39, POLR3A, USP7, COG7, TAB1, CAV1, SPCS1, TSEN34, SEC23A, RPS3, ANAPC7, PPP4C, RPS18, SAP18, COX5B, METTL17, CNN3, CTBP1, RPA3, RPL12, MFAP1, UQCRFS1, RPLP0, WDR12, EXOC6B, POLR2I, ETF1, PPME1, SLC27A2, RCOR3, ME2, SF3B3, SNRPB2, VPS26B, LTV1, BRD1, VAV1, PRPF40A, PDHA1, RPA1, PSMC1, RNF2, COX7C, PLCE1, AP1B1, CCNT2, RPS11, GNB4, STK24, ACSL4, AP3B1, EIF3B, COG3, LUC7L, GTF3C2, ATP5F1A, NDUFA6, CBL, CDC40, ECSIT, PSMC2, ORC5, EIF3G, NHP2, VAMP3, PSMD7, CALR, ATP6V1H, NFKBIB, PSMA5, MKLN1, LSM3, CTR9, NDUFA1, SF3A2, PSMD6, NCBP1, FBL, SMARCC2, CDC42BPG, SNRPA1, CSTF2T, RBBP5, LARP1B, SYVN1, PRKAA2, EIF4A1, EPN1, CUL2, BANF1, STAM, YWHAE, POLR2D, TRRAP, SMC1A, ACTR8, PSMD4, THRAP3, PRKAB1, GTPBP3, SNX1, CENPC, RPS27, BAZ1A, DIDO1, MAGOH, POP1, ERGIC3, LSM4, SEPTIN7, CLUH, RPS21, MAP2K5, TMED5, EIF4G1, U2AF1, RPL27, RPRD1A, DDX1, POLR2C, MRPL33, PDHB, SNRPD3, SAFB, POLR2B, STX6, MYO1C, PTPN11, EWSR1, RPL13A, PAK2, CUL3, ATP6V1E2, PFDN6, EXOSC10, GNL2, RALY, WAS, AHCTF1, KDM6A, MRPS23, RPL7, MRPL13, KIN, LIG3, TP53BP1, HDGF, NCOA2, HNRNPC, PDCD4, GNPTG, RPL9, CPSF4, ARID4A, RELA, GSPT2, MIF4GD, HSPA2, UTY, CHMP3, RUVBL1, BACH1, RPL22L1, CHD4, SUDS3, TRAPPC1, SAFB2, COPS3, KSR1, H2AC25, AP1S3, HMG20A, STAM2, FBXL15, NCOA3, RPS10, PIGK, TDRD3, EFTUD2, ARNT, CRNKL1, PPP2R1B, APC2, EIF4A3, ATAD3A, AP1M1, MRPL44, EXOC6, BRCC3, RSL24D1, ELP5, VPS18, MRPL3, H1-1, MED4, RPL36, CNOT10, ACTL6A, PRKAB2, SMU1, DDX23, WDR5, IARS1, ARPIN, YWHAQ, RPL36A, TBPL2, KDM2B, NCOR2, EXOSC1, TSEN15, PLCG1, MAD2L1, TPP1, TMED10, ZWINT, SNRPF, PPP3CC, BRAF, ELP1, CWC15, STX3, GNB1, STK38L, MSI2, CSTF1, PPP1R3B, DNAJA4, ERCC2, ATP5PD, PAXIP1, MRPS16, MRPS7, HSPA13, EIF4G3, DDX20, RPS14, CNOT6L, EPRS1, WDFY1, UQCRC2, STAG1, PSMB4, PSMD1, NCOA6, SHROOM2, ERF, RPL11, MTA2, RPL13, MCM5, WRN, CD47, CDC34, PPWD1, MTA3, NBN, COPE, EIF2B3, BLOC1S4, MRPS35, H2AC21, NAA15, UXT, STON2, AP1S2, MTA1, CPSF1, RPL15, RECQL5, RING1, TCIRG1, SEH1L, BIRC2, MBD3, GRAP, NCAPG2, PSMB7, PSMC5, EIF2B1, EDC3, SEC24B, GP1BB, ARPC5, BUB3, THOC5, PPP2CB, NCBP2, DHX9, EXOSC2, SPCS2, WDR24, HDAC1, SNRPB, VPS33B, PCGF5, SVIL, TAF2, DHX16, MED28, EIF3J, TANK, EHMT1, ASF1B, USP28, TMED1, DCAF5, PSMA7, DDX17, GPAA1, CDC16, NUP88, CLTC, OGDH, GRPEL2, EIF5, MYL6, HNRNPL, PRPF19, SRP19, PSMB9, ARPC2, RPS29, RBX1, PSMD11, CBX1, DDB1, UPF1, YWHAG, SRC, PATJ, NUP133, MRPL43, ING4, NUP153, UQCRH, TAF4, CCNC, AP1S1, GTF2A2, SPTAN1, ACTN4, HLA-DQB1, CSNK2B, STAT3, XAB2, MPC2, CCT4, LIN54, STAG2, RPS4X, HPS5, CUL4B, BLOC1S2, SNAPIN, CCT5, POP4, AP3D1, DERL2, ERBIN, GATAD2B, REL, TRIM33, BRPF1, SMARCD2, CCNY, PHC3, EXOSC3, EXOC1, MNAT1, MRPL40, GTF2A1, NCAPD3, EDC4, PRKAR1A, ACTA1, UPF3B, ANAPC4, WDR26, PRPF6, MED18, UTP6, TOMM22, GTF3C1, ARF1, EZH1, IL6ST, HSPA5, HNRNPD, MRPS15, INTS6, NAA50, PFDN1, MET, TAF5L, ARPC3, LIG1, MRPL21, CHAF1A, RINT1, SEC16B, SLC27A5, PSMA2, HNRNPA0, STX16, CNOT7, CPSF6, RPSA, MRPL4, BNIP1, LARP1, BTF3L4, HDGFL2, MSL1, PSMB8, SEC31B, RPS6, SKIC8, PYM1, TRAPPC6A, RB1, BCL10, MED20, HPS6, RPN2, TFAM, RPS15, TERF1, ACTR10, RANBP2, CBX5, SRP68, LMO7, GNAI1, ING3, BPTF, ANAPC10, ARID1A, COG2, ARHGAP17, POM121, RPS23, BAX, COPS7A, SNRNP200, UBQLN1, TRAPPC4, RBBP7, EXOSC8, TMED2, POLR1C, TCEA1, TXNL4A, ZNHIT2, MAPK3, EEF1B2, TCERG1, VTI1A, STXBP5, PPP3CA, STT3A, WDR75, CCND1, SUZ12, STX4, CKB, TMED4, H3-3B, EIF2A, OGT, ITGB3, PSMB3, RABGAP1, NUP155, FRG1, KPNA2, TBL3, TRAF6, POLR3F, SLTM, MAP3K7, RBM10, PPP1R10, MLST8, ACTR6, CACTIN, PSMA6, UBA52, PSMB2, CNOT4, MRE11, EP300, TMED3, TIMM21, UQCRC1, GRPEL1, POLR3H, SRP72, HNRNPA1, CDC42, TOMM20, CNOT9, SMC3, ARFGAP2, ZNFX1, SAP30, C1QBP, SNRNP40, NSMCE4A, COG4, PQBP1, METTL26, CEP131, SEC23B, H2BC13, SUGP1, POLD3, NCKAP1, RAE1, POLR3E, PRKAG1, PFDN4, ATP5F1B, GEMIN2, RPS5, HSP90AA1, PTK2, TCP1, POLR1E, YY1, RPS8, RAB13, RPL10, PRKCSH, ERC2, ACTR2, COPS8, PHC2, SMC4, HNRNPH1, RANBP10, SEL1L, COMMD3, SNRPG, FAM32A, HNRNPA2B1, BLOC1S6, SEC11C, TSEN2, SSRP1, HDAC5, NUP188, VBP1, GPS1, SNU13, POLE3, LSM7, ADRM1, MOB3A

Column: mmc3.xlsx-Supplementary_Table_3-Unnamed_1
Caption: value <0.1, made up 2%–20% of the overall structure of the complexes (STAR Methods; **Table S3**)  Table S3. Stable and Variable Protein Complex Members for Each Complex, Related to Figures 3 and 4
Genes (2008): PDHX, PNN, INPP5K, RPL22L1, RB1, ERF, NCKAP1, RPA2, CENPS, MAD2L1, GTF2H5, RNF7, ORC5, PPP4C, NCBP1, HGS, ARFGAP3, ATP5PO, DMAP1, IL6ST, PSMB9, ATP6V1C2, ATP5F1B, RPL12, PAM16, CCDC12, PRKAR1A, HMG20A, DDX5, FLNA, RPS24, TOMM20, NCOR2, KMT2E, GTF2E1, VPS18, MNAT1, STT3B, SSRP1, PDK3, CD9, HNRNPD, HMG20B, FANCM, EHMT1, MRPS21, NBN, ZRANB3, U2AF2, STX6, DCP1A, SNRPG, CDC27, TAF15, PSMD14, PALS1, ENY2, CCT7, HDGFL3, MRPL47, EIF2S3, CDC23, RFC3, E2F6, ATP6V1F, TOMM7, MRPL44, CD2BP2, TMED10, HIF1A, ATP6V1E2, NUF2, PSMA3, AIMP2, TXNL4A, PHAX, ATP5MG, SRRM1, BCCIP, BRCC3, NDUFS7, PSMB7, CHMP6, SNU13, BTF3L4, GLG1, XIAP, RPS3, HNRNPUL1, TUBG1, MCM3AP, EVI5L, TBC1D4, E2F5, PAAF1, CDC42BPG, MT-CO1, PSMB2, STT3A, NACAD, PRKAR2B, ERC2, COPB1, TLE3, RBM10, NAIP, SHROOM2, PFDN1, THOC7, REPS2, POP4, UTP18, PPP3R1, CDKN1A, SMARCB1, PPP1CA, FBXO30, SIN3A, PAXIP1, EIF2A, CREBBP, RPSA, G3BP1, TMED9, LLGL1, WDR36, EIF4A1, SMARCA1, POLB, XAB2, BRMS1L, KDM2B, RPRD1B, CHD7, CRCP, KDM7A, TUBB3, MAP3K7, CKM, ACD, BPTF, CXXC1, MED31, YWHAG, BMI1, PPP2R2A, CEP350, TRAF7, TCF4, TOMM22, CSN2, DDX43, SP1, CDC20B, COX6A1, COPS7A, EIF3L, TUBB1, DNMT1, DHX15, SEC24D, UQCR10, RBM25, HSPA6, SLC27A3, ING5, COPS4, MED18, GNB1, FIP1L1, SF3A2, PAN2, BACH1, MCM5, RPL7, PHF5A, GEMIN2, AP1S2, CUL4A, USP28, GP1BB, RECQL, STIP1, DCTN2, NUP205, GRPEL1, SOS2, GTF2IRD1, FANCD2, RPL38, MAGOH, NCAPH2, DLC1, DOT1L, POLR2L, LAMC1, SUPT5H, DYNLL1, ARPC5, MRPS9, TUBB, EIF4G1, CBX1, TADA1, MOB1B, TOMM70, CENPP, LIG1, GAB1, TRAPPC2, PSEN1, COPS3, WDR59, XRN2, CCNB1, INTS1, BRPF1, ACTG1, SMC1B, AFF1, PRKCSH, PRPF4, PFDN5, SMC3, SEC24B, EXOC1, DNAL4, CDS1, RABEPK, TIMM21, SNRPB, CBX4, POLQ, ATP6V1A, ANAPC1, SUDS3, INTS12, ITGA6, CYFIP1, APH1A, MAP2K2, GTF2H4, XRN1, MRPL2, MRPL15, PPP1CB, NUP35, PSMA8, RING1, ARPC3, LIN37, YPEL5, CENPT, OSGEP, CITED2, PSIP1, PIGC, PIGK, ARID4A, AP1G2, SMARCE1, PSMD5, LCP2, RPL22, ARPIN, RBBP8, ABI1, SUV39H1, CNOT10, NABP1, EIF1B, NAPB, PRPF31, TBPL2, DCAF10, INTS10, SRC, TAF3, PSMB6, EXOSC5, BRIP1, TERF1, CENPC, PCID2, PDXK, TUBB2B, RRP7A, GTF3C1, H2BC1, URI1, ACTC1, BUB3, SEC31B, CWC15, RPL27, H4C16, SLC27A1, STXBP5, GATAD2B, AP3D1, INTS11, COG5, PCF11, POLR2C, RARS1, RPS21, POLE3, MED8, KLHDC9, PSMC2, CUL1, PHF1, MED21, BCL10, RNPS1, PSMB5, SMAD9, TAF6, TRA2B, SEC31A, PSMD11, ZFYVE21, RPL30, BAZ1B, AZI2, DAXX, GSPT1, MSL2, PSMB10, RRAGA, PATJ, WRN, POLD4, INO80, KMT2B, WBP11, MAP3K5, RINT1, INO80B, PMF1-BGLAP, SP3, CENPO, MRPL3, BUB1B, LMO7, PARP2, DERL3, PPWD1, BAP1, TFPT, ELP5, CDC42BPA, BLOC1S5, ZEB2, JADE2, AP1B1, WDR82, C1QBP, MSI1, REV3L, EXOC6, GPS1, CALM1, GTF3C4, DYNC1H1, RPL6, TRIM28, COX5A, CDK8, WIPF1, NUP160, EVI5, SF3B4, EMD, EIF6, RBP2, ECD, BCAR1, KMT2C, RBM39, SAR1A, HNRNPK, NHP2, TUBB4A, LARP1B, HNRNPA3, SLA2, INTS6L, MSH6, LUC7L, MCM7, CAPRIN1, SETD1A, MAGT1, RPL29, RPL21, ZMYM2, DAZAP1, WBP4, CHMP4B, CCNE1, MECP2, LCOR, EIF3B, RPL37, CCNC, RPS27A, ACSL4, SINHCAF, NDUFA1, SFPQ, GEMIN4, DNAJA1, HDGFL2, VPS29, MRPL4, MED25, MED14, RPL3, PDHB, MCM3, CCNT2, SUPT16H, OGT, ASF1A, YWHAB, EIF5, POLR3D, ANAPC10, RPL3L, CSNK2B, BOLA2, NUP210, TAF1L, RPS26, TIMM23, KMT2D, STAM, GRPEL2, MAML1, MARK2, BARD1, CDK9, PSMA1, BAX, DNAAF10, TINF2, PSMD2, RGPD8, FBXL20, NSL1, PRKAA2, ZEB1, ARPC5L, SETD1B, RNF2, ZNF830, UPF2, UBE3A, RBBP7, COX4I1, TUBE1, ERGIC3, RFC1, UCHL5, NUP37, BIRC3, SMU1, RAD51D, RAE1, DLST, NEIL2, CDK16, SF3B2, GANC, MYL6, SEPTIN8, RPL10, MTOR, DNAJC19, MLLT10, ATP5PB, RAN, GNB5, TNIP2, KLHDC3, PRKAR1B, UBQLN1, TJP1, H1-1, POLD3, EIF3C, RUVBL2, POTEI, VPS35, PQBP1, TSEN2, HTATSF1, ACTR3B, GTF2F1, RBM8A, MAX, PHC2, ARPC4, NOLC1, STAG1, ATP6V1B1, LSM5, PI4KA, CASC3, MRPS25, CHEK2, MLH1, UTP15, HNRNPC, BRPF3, RPLP1, NUP93, SF3B1, RPS28, DPF3, NUP214, PBRM1, PYM1, SMC1A, TAF6L, ARFGAP1, ELP4, PIGH, PTPRB, STAG2, GRB2, TUBG2, ELOA, MED1, MYL12B, PFDN2, PLCE1, WDR77, SNRPN, FOXD2, PSMA6, SNX1, ING2, LSM6, EXOSC4, ITGB2, MEAF6, FAM32A, ATRX, RANBP2, NCAPG2, COG6, CTBP2, DARS1, COG3, TGS1, TAF12, STON2, CUL3, RPS9, ACTR6, CALR, TRRAP, SRA1, NSMCE2, CNOT6L, PSMD6, ME2, PDCD4, POLR1E, SAFB2, INTS6, AIMP1, SNRPE, BRMS1, MPV17, TAL1, SNAPC2, ACSL3, CCNYL1, PPIH, SLIT2, SNRNP200, PIK3R1, SYVN1, RPL13A, DET1, GEMIN7, DDX6, TIMM50, HSPA13, PPP1R10, RPRD2, PRP4K, CENPK, CDK5, SLC27A4, THRA, MAGED1, FBXL14, CPSF2, VAMP3, TAF2, KANSL3, PPME1, FAU, KSR1, CDYL, GTF2H1, TCIRG1, TRAPPC1, HCFC2, RPL36AL, HNRNPAB, NSMCE3, NACA, RPS23, MYO1E, RPS17, UBE2V1, CAB39L, IQGAP1, GRAP2, PDHA1, DNAH9, PRKAA1, CCND3, MAGEC2, PRPF19, MRE11, SNRPF, LLGL2, CDK2, POLR3C, RPN1, BLOC1S6, SEC24C, SYF2, DYNC1I1, SEL1L, EIF2B5, EXOC7, LSM3, C2, ASH2L, EAF1, CBX8, EFTUD2, POTEF, NDC80, PPP1R3B, ACTL6A, RPL18, ATM, BLOC1S3, PDP1, OGDH, ILF2, MOB3C, LBP, INO80C, IPO4, ITGA2B, RALBP1, CNOT12, GPATCH1, VCL, ORC3, HSPA9, DDX50, COP1, RPS13, KLF10, KANSL1, AP1S3, EXOC6B, RSL24D1, POLR1D, MED19, DYNC2H1, RPN2, RAD51B, ATP6V1G2, RPL37A, POLR3F, MPP7, COPG2, PRMT1, GEMIN6, MCM2, PSMD8, COPS2, CCT8, ELP1, RPL36A, RBL1, CWC27, CDK18, SUMO1, POLR2B, UBQLN2, STRAP, STN1, ATP6V1G1, ARF5, KIN, WASF2, ATP6V1C1, ATP6V0A1, AP1M1, PDP2, ACTN4, BRK1, PRKX, SAP18, GEMIN5, NAT1, KDM1A, ANAPC4, SLTM, RBPJ, RPS6, ITGB3BP, CENPU, NFKBIB, MAGEA1, SEC13, MAGEB1, TPRKB, ATF7IP, RBM5, TBL1XR1, CDK11A, GNPTG, PRKAG2, RAD21, DHX16, SNRPD3, MSL3, BABAM2, HNRNPF, CHD3, PSMB3, MORF4L1, AUH, CHAF1A, POLR1B, MED15, RFC2, MYH9, RAD50, ACTN1, ACTA1, PSMA4, UQCRC2, H4C1, CDC42, CDH1, TMED7, H2BC13, RICTOR, HDAC2, ARF3, RPL11, PSMC3, TBL1X, NDUFS3, EIF4G3, FAH, POLR2H, ATP5MC1, SEC23A, UBL5, METTL26, ARID4B, NELFCD, NAA16, H3C1, RCOR3, CD2AP, EWSR1, MRPL43, SEC11A, CBX7, RAB13, IVL, HMGB2, DDX10, MAPK3, PPP2CA, MRPS18C, PHC1, IK, POLR2I, MRPL40, RPLP0, CDK17, SPCS3, DTL, BSG, H2AC21, ACIN1, NUMB, HDAC1, CSNK2A2, CBL, TUBB8, RPL17, TRIM33, RPL19, CTNNBL1, ELL3, FANCF, ILF3, NIN, DLG3, NOL6, LAMA5, PSMD1, KPNA2, DAP3, AP2B1, ERBIN, NDUFA9, MRPL45, MAGEA9, TAB2, TUBA4A, TRAPPC6B, MRPS28, RFC5, MRPS2, DDX39A, HNRNPH1, EIF4G2, H3C15, EIF2B4, RPS15A, CHAF1B, CLP1, STX16, UTY, CENPH, TGFBI, H2BC18, NXT1, POLA1, MAPK4, TP53RK, EIF2B3, SNAPC3, WDR12, KDM6B, INTS3, HSPA8, POT1, CHRAC1, KARS1, DHX9, EP300, CENPL, GTF2A1, RRAGC, UQCRH, NFRKB, POLD2, LARS1, ELL, GAA, SAC3D1, CBX2, EXOSC10, MSH2, FAM50B, RAB8A, RAI1, DNMT3B, DPY30, ATP5PD, SLC27A5, CHMP7, TBK1, BRD1, RPS29, PSMC1, COPE, ESR1, SMARCA5, INIP, SMARCC1, H2AC20, PPP2R5E, TADA2A, SUPT6H, SEPTIN7, FRG1, EED, AHCTF1, NDN, METTL17, PTBP1, MT-ATP6, COG2, MT-ATP8, H2AC16, ITGB3, H2AC25, INO80E, NOSIP, MED10, UBN1, H2AX, ATP6V0D1, HMGB1, PDF, BLOC1S2, EXOC2, RPLP2, HDAC5, RMI1, HNRNPL, TESC, PSMD3, SMARCD2, RPL36, EIF1, CKS1B, UPF3A, RANBP9, ELOC, CFL1, ROCK1, SRP14, CCNT1, PPP3CA, RAD51C, POLR2E, TUSC3, CAPG, CAV1, HNRNPA1, VTI1A, TIMM17B, SETDB1, PSMA2, TLE2, VAMP4, ATP5F1E, ARFGAP2, BCKDK, MOB3A, NOS3, HNRNPA0, EPC1, GAPDH, TPR, HDGF, CNOT8, ATP6V0A4, SGCE, HDAC3, MBD2, STK4, PSMC4, PSMA7, NCBP2, ELP2, BNIP1, GLE1, SIKE1, MAPK6, COMMD3-BMI1, ATP5F1A, PPFIA3, EEF1G, NABP2, CAB39, EIF4A2, ACTR2, FAAP100, PRPF40A, COPA, HSP90AB1, IARS1, CDC20, CCT6B, DDX17, DIDO1, SNAPC1, SMC4, CACTIN, MED7, MCM6, MTA1, AEBP2, ACTR3, RMND5A, NFKB1, GTF2I, EIF4A3, RPL14, PAK6, ANAPC2, AP2M1, CNOT7, UTRN, ITSN2, DXO, CITED4, STK38L, RPL23A, MAGEA12, MED26, H2BC3, PWP2, ARMC8, FANCG, ANAPC16, SPTAN1, TRAF6, ERCC3, LEO1, NCOA3, CBX5, CPSF6, EXOSC1, COMMD3, CPSF7, PRKDC, ING4, EXOSC2, CCT2, MED17, SNRPB2, MPP4, MRPL1, PRKAB2, PDS5A, PHF2, PIGQ, RPS16, GNB4, AHR, PAF1, MRPL13, CHUK, PPP1R3D, PIGA, SEC11C, SNRPC, UBE2R2, ITGB4, H3C4, STAP1, SAP30, WDFY1, NUP54, ANAPC7, ARID1A, VPS11, THRAP3, UXT, LMO2, NKX3-1, TOMM40L, RPL35, DDX41, TCERG1, ASF1B, PHF10, TLN1, PPP3CB, HPS5, SAFB, TMED4, PES1, MSI2, ATAD3B, CKB, PPP6R1, NCAPG, TRAF2, MOB2, GTF3C3, POLR3A, ZNHIT2, PSMB8, ZRANB2, POLE4, NUP98, VPS33A, ERCC6, APC, GTF3C5, NSMCE4A, CNOT9, KAT7, AP3S1, SUPT7L, FANCB, MAGEA3, TAF9B, SUPT3H, ACTR8, JUP, RPL34, CD47, RAD51, PSENEN, EXOSC8, TOP1, SMAD4, TCEA1, PABPC1, MED27, PAK2, INTS8, PARP1, PSMD9, COG4, WDR5, CNOT4, CHMP2A, TUBB4B, GNB2, GSPT2, MRPL32, MED29, MRPL17, CTAG2, TADA2B, STK38, UBA52, MRPL10, PFN1, MAP3K3, DNAH8, RRAGB, PTPN11, CAST, LTV1, PSMC5, PRKAB1, INCENP, TERF2IP, PSMD10, MRPS5, STK36, RPS4Y1, STAM2, EDC3, COG1, RBBP4, SEC24A, PDS5B, GANAB, AQR, TCF3, KMT2A, SF3A1, RPL39, NCSTN, MSL1, PTK2, SMAD3, ATP5F1D, BCOR, TIMM17A, TMEM258, SART3, SMARCA2, GATAD2A, SLC27A6, STK26, SNAPIN, BLM, HSPA1L, TUBAL3, POLR2A, TONSL, OGDHL, TRAPPC6A, EIF2B2, CTDP1, MED4, FBL, NCOR1, GNAI1, MRPL54, SNRNP70, ARPC1B, BANF1, UTP4, EXOC4, STX1A, RPRD1A, IKBKG, MIF4GD, LARP1, NUP153, EPN1, POLE2, ACTR10, DYNLL2, TAF11, CNN3, EIF2B1, MRPL53, TMED1, MED11, SAP30L, EXOSC6, RELB, RCOR2, PHF21A, SRF, ATP6V1H, SNAPC4, DERL2, CWC22, ACTG2, SKP2, CLTC, RPP30, CSTF1, PHC3, RACK1, MRPL28, CDKN1B, AAAS, UQCRB, CDK14, RSL1D1, CPSF4, EIF2S2, GRAP, PRMT5, WDR24, CDK11B, COPZ2, WAPL, POLR2G, CSNK2A1, KAT5, AURKA, RPS2, RPL26, NCAPD3, MED16, RELA, JADE3, POLR3G, TFDP1, CHMP4C, KPNB1, CBX6, LIN9, TAB1, MRPL38, CSTF2, DERL1, MRPL22, GTF2H3, DTNBP1, NFKBIA, CETN2, TLE1, CPB2, FANCA, WDR83, LRRC57, DICER1, CCND1, CCNL1, HEATR1, FUS, RPS27L, PPIG, DNAJA2, SNX2, TAF10, PPP2R1A, CUL4B, INO80D, GID4, SMARCA4, PRKAG1, CHMP3, NUP85, IKBKE, PPP2CB, EZH2, FANCL, ANKRD28, MAP2K5, STX11, MRPS14, SKP1, TAF5L, INTS9, SPCS2, INTS2, NUP133, ARNT, NDC1, HSP90B1, BCKDHA, GID8, COG8, LSM2, ACTL6B, POLR3E, POLR1A, SEC16B, XRCC6, RPS19, RFC4, API5, NCAPD2, MTA2, KAT2A, THOC6, SNRNP40, NOP10, TPP1, LIN54, TM9SF1, RPS15, MCRS1, LIG3, RPS14, POTEJ, PRKACA, EXOSC3, SYK, PRKACB, TARDBP, TAF1, RPA3, MRPS16, STON1, SKIC8, SEC16A, TRAPPC8, MAGEA11, STK24, ZMYM3, AGO2, RPL8, EXOC5, CDK7, NDUFAF1, PPP6R2, GTF2A2, COX7C, NUP50, NXF1, PDRG1, ISY1, RPL9, TICAM2, MRPL46, SMARCD1, POP5, TAF5, SMARCC2, NAA11, SF3A3, PCGF1, RPL5, TMED3, HNRNPM, CCT6A, ARPC2, MRPL12, POLR3H, MLLT6, CNOT11, RBP1, JAK1, BAHD1, CSTF2T, PFDN4, MED20, RUVBL1, CCNA2, ECPAS, EXOSC7, MYL12A, COPS6, CEP131, VAV1, MED28, RABGAP1, PRPF8, SNRPD1, PLRG1, JADE1, NUP107, HPS6, ARF4, REV1, RPS12, FBXL15, EDC4, MAML2, BCAS2, UQCRQ, COG7, VAMP8, KANSL2, PHF19, EZH1, TARBP2, ERCC2, ACTB, REL, TP53BP1, ING1, CCNB2, CSN3, GNAI3, PRPF38A, SLC27A2, PLD1, NDUFB6, LMO4, MAGEA4, UQCRC1, PPP6C, MCMBP, WDR47, MRGBP, PPIL2, ERLEC1, HCFC1, RPS4X, POLD1, MRPL41, MORF4L2, HLA-DQB1, MAGEA10, SF3B6, FKBP5, NFKB2, VPS33B, HEXIM1, RPS27, E2F4, MYH8, RBBP5, ACTA2, RBP4, GTF2H2C, TIMM44, MAGEA8, MLLT3, NAA50, PPP2R1B, H3-3B, CCNY, H3-4, ATP6V1D, H2BC5, TBP, PAK1, RPL27A, RBM23, SMN1, WDR75, CENPN, PSMA5, H2AC18, RNF113A, PRKAR2A, POM121C, YWHAH, CNOT1, SEPTIN11, SRRM2, AMOT, MAPK7, SPEF2, KAT8, RPL24, SRP19, PDIA3, DRAP1, HSPB1, HDAC6, NSMCE1, SVIL, TOP2A, SAR1B, SF3B5, NCAPH, PSMD4, SMN2, MGA, TRIR, MED24, TUBA8, RGPD5, MAST4, H3-5, TAF9, HLTF, HAT1, VTI1B, MED23, CAPZB, DHX35, ATP6V1E1, SRCAP, RPS11, CNTRL, MT-CO3, ELP3, DDX21, LSM8, CCT4, ACTR5, CLUH, CPSF3, ELOB, NAA38, MBD3, CPB1, CPSF1, VPS39, CDK19, NAA10, SNAPC5, RPS20, PHF20, STX1B, SF1, KIF4A, SF3B3, RPS5, TFAM, GNL3, RABGAP1L, YWHAZ, MTA3, EEF1B2, CENPM, NAA15, ARPC1A, DDOST, IKBKB, ANAPC5, RASSF1, MOB3B, THOC5, AP3B2, ARID1B, ATP5IF1, WDR3, BUB1, CDK1, MLLT1, NUP188, PLCG1, POU2F2, PPP3CC, SELENOS, NCOA6, DLD, ARCN1, CDC37, KIF11, COPS7B, UPF1, DDX39B, CCNE2, RPL10A, PAGR1, AP1S1, PPP1CC, ATP5MC3, ATP5F1C, EXOC8, STX2, GTF3C2, MOV10, TAB3, DCP2, CSTF3, DCAF5, TUBA1C, MOB1A, NUP155, DPF2, GTF2B, TANK, TRAPPC4, EIF3G, CENPQ, TUBB6, VCP, TBL3, MDC1, NASP, ZNF217, RPS3A, TSEN54, GTPBP3, PTGS2, PSMB1, APC2, GNL2, YWHAQ, VPS26B, M6PR, THOC3, DNAJC15, SRP54, TUBA1A, TOMM40, MRPL49, PSMD13, CUL2, SUGT1, EEF1A1, UPF3B, RANBP10, TUBB2A, TBPL1, CCNH, NMI, NDUFA6, ACTBL2, ST13, NCOA2, TAF4, RPL13, MKLN1, RPL4, LSM4, PIGU, MTF2, SUZ12, POU2F1, CIT, PPP2R5C, ETF1, COPG1, USP14, MRPS23, RYBP, HSPA4, INTS7, HSPA5, JARID2, PMF1, SNRPA1, RPP21, PXN, ZWINT, WDR26, STAT3, ERH, RPS8, ORC4, XRCC5, MET, VBP1, SEC23B, RAB8B, MAPK1, AURKB, RPS10, WAS, EIF3A, SEPTIN9, NOB1, XRCC1, PCGF2, PSMD7, ATP6V0A2, TAF8, ADRM1, MRPL34, HNRNPA2B1, EEF1D, GEMIN8, CYC1, EXOSC9, POLR1F, CDC34, HSPA2, POLI, TRAPPC3, SEL1L3, BIRC2, MAP2K1, FOXK1, LAGE3, ALYREF, SAP130, COX6B1, PSMC6, NPM1, PPIL3, MALT1, CUL5, CRNKL1, EEF1A2, EHHADH, XPO1, BBX, MRPL11, SNAP23, MFAP1, AP2A1, TMED2, TMED5, VPS16, ATP6V1B2, BLOC1S4, MYO1C, RCOR1, SRP68, GNAT3, STK3, CBX3, NUCLEOLIN, AP2A2, DDX23, GTPBP4, STX4, GNAO1, GNL3L, PPP2R5D, RPS18, MED9, CHD4, RAC3, NACA2, SMC5, TCP1, TAF7, TERF2, ANKRD2, SRP72, RO60, CCT5, ACTR1B, PSMB4, ATAD3A, TBC1D24, HNRNPDL, AP3B1, TDRD3, TRAPPC10, SGK2, POLK, RPL32, CALM2, UQCRFS1, TRAM1, SPP1, WDFY2, SMC6, POLR1C, CDC40, POP1, NUP62, KLHL8, YAF2, COX5B, RPL23, ZMAT2, LSM11, INTS4, CECR2, RPA1, SSB, TOP3A, CTBP1, GNAZ, PSMD12, TSEN15, TBKBP1, CALML3, RAB10, TADA3, RECQL5, CAPZA2, SH3KBP1, RPS25, EHMT2, RBL2, ING3, PFDN6, KAT2B, LIN52, DDB1, USP7, MT-CO2, SUGP1, RPL18A, POLE, FOXK2, RPL7A, CDC5L, AK6, MAP3K8, MRPS15, PIN1, NUP43, TUBA3E, MEPCE, STX18, ZNHIT1, PCGF6, MRPS7, YWHAE, PCNA, MPC2, RPL35A, H4C4, SMC2, MAGEB2, PRPF3, MED6, DSN1, POLR2D, HSP90AA1, RALY, COPS8, VPS26A, ORC6, TP53, BRCA2, ARHGAP17, MRPS10, SNX6, MCM4, INTS13, STK25, LAMA3, VAMP2, BRCA1, BTAF1, POLR1G, RPS7, EHD2, U2AF1, CCAR1, BTRC, RPL7L1, HNRNPR, MLST8, SNAP25, YY1, DDX20, EPRS1, CHMP4A, SENP2, ECSIT, BTF3, GTF2H2, EIF3J, MRPL23, DEK, MFHAS1, HIRA, TSEN34, PRPF6, COPZ1, MRPL21, SEH1L, PCGF3, CCT3, AP3M1, MRPS35, CLU, CDC16, MT-CYB, GRIP1, RPL15, BRAF, RPS4Y2, CNOT2, SDE2, THOC2, TLE4, SPCS1, MRPS17, COPB2, AP1G1, MAGEA6, GNAI2, SMARCD3, EPC2, ZNFX1, PIGT, TBC1D1, PEDS1-UBE2V1, PIGS, WDR5B, AFF4, RPL26L1, POLR3B, MED30, NAT10, AP1M2, LSM7, RBX1, MYBBP1A, MAD2L2, CALML4, INTS5, AP3S2, GPS2, H2BC26, CAPZA1, SMARCAL1, EXOC3, NUDT21, SMG1, TRAPPC5, MAEA, BAZ1A, HPS3, NOTCH1, HNRNPU, POLH, CTNNB1, KLHDC10, CTR9, FAM50A, PPP2R5B, TUBA1B, BLOC1S1, VPS72, MIS12, HSPA1A, CABIN1, EP400, DNAJA4, UTP6, LAMB2, ATP6V0C, GPAA1, EIF3I, BOP1, MED13, CNOT3, ARF1, AMN1, CNOT6, DAD1, LDB1, SNRPD2, MRPL16, ORC2, H3-3A, DKC1, DDX3X, DDX1, MT-ND1, CETN3, PDE6D, STX3, MRPS11, PPP2R5A, COPS5, RPL31, GP1BA, MYSM1, EIF4E, DHTKD1, RREB1, MPHOSPH6, DAG1, PEDS1, RRAGD, HEXIM2, LAMB1, FANCE, PALB2, NUP88, PDX1, MRPL27, KDM6A, PMS2, DLAT, MRPS6, SIN3B, VPS41, RAF1, ACTR1A, EIF2S1, BATF3, CDC73, USE1, MMS22L, PCGF5, NGB, MAPKAP1, MRPL33, XRCC3, YEATS4, POM121
